Paper: PMC9886283 (part 130 of 238)
Gene lists read by software from the paper's tables and supplementary files (Rummagene). Names were converted to human gene symbols, whatever the organism studied; row order is not kept.

Column: Table1.XLSX-target_module_dn_symbol-Unnamed_86
Caption: Click here for additional data file
Genes (2373): A4GALT AACS AAR2 AARS1 AASDHPPT AASS AATF ABCA8 ABHD10 ABHD14A ABHD3 ABHD8 ABI3BP ABLIM1 ABLIM3 ABTB2 ACD ACIN1 ACKR1 ACLY ACO2 ACOT11 ACOT8 ACOT9 ACSL3 ACSL5 ACSL6 ACTG2 ACTR1A ACTR1B ACTR2 ACTR3 ACVR1 ACVR2A ACVRL1 ADAM9 ADAMDEC1 ADAMTS2 ADAMTS6 ADAMTSL4 ADAP1 ADAP2 ADCY2 ADCY3 ADCY7 ADCY9 ADGRE5 ADH5 ADI1 ADIPOR2 ADISSP ADO ADORA3 ADRA2A ADSS2 AFAP1 AFDN AFF1 AGBL5 AGFG1 AGK AGO1 AGPAT1 AGPS AGTPBP1 AHCYL2 AIMP2 AIP AJAP1 AK1 AK2 AKAP10 AKAP12 AKAP5 AKAP6 AKAP7 AKR7A2 ALAS1 ALDH18A1 ALDH3A1 ALDH3A2 ALDH9A1 ALDOA ALDOB ALG3 ALG5 ALKBH1 ALMS1 ALOX12 ALPL AMDHD2 AMIGO2 ANAPC1 ANAPC10 ANAPC13 ANAPC15 ANAPC5 ANGEL2 ANGPTL4 ANGPTL7 ANK1 ANKH ANKRA2 ANKRD1 ANKRD11 ANO3 ANP32A ANP32B ANTKMT ANXA1 ANXA5 ANXA6 ANXA7 AP1G1 AP3S1 AP4E1 AP5Z1 APAF1 APBB3 APH1B APOBR APOL3 APRT ARF1 ARF4 ARF6 ARG2 ARHGAP11A ARHGAP25 ARHGAP32 ARHGAP33 ARHGEF12 ARHGEF28 ARHGEF4 ARHGEF7 ARID1A ARID3A ARID4A ARL2 ARL2BP ARL4C ARL5A ARL6IP1 ARL6IP5 ARMC1 ARMCX4 ARMCX6 ARNT2 ARPC1B ARPC3 ARPC4 ARPP19 ARSA ASCC3 ASF1B ASH2L ASIC3 ASNSD1 ASPM ASPN ASPSCR1 ASS1 ASXL2 ATAD2 ATAD2B ATAD5 ATF1 ATF6 ATG12 ATG2A ATG9A ATMIN ATP13A2 ATP1A1 ATP1B1 ATP2C1 ATP5F1A ATP5F1D ATP5MC3 ATP5ME ATP5MF ATP5MJ ATP6AP1 ATP6V0E1 ATP6V1B2 ATP6V1D ATP6V1E1 ATP8B2 ATPAF2 ATRAID AUNIP AURKA AURKB AVPR1A B2M B3GALT2 B3GNT3 B3GNT4 B4GALT4 B4GAT1 B9D1 BACH2 BAIAP3 BASP1 BAX BAZ1A BBIP1 BBS10 BBS9 BCHE BCKDK BCR BDH1 BDH2 BECN1 BET1 BICDL1 BID BIK BIN1 BIN2 BIRC5 BLMH BLTP2 BLVRB BNC1 BNIP3 BNIP3L BORA BPHL BRCA1 BRD3 BRD4 BRINP1 BSDC1 BST2 BTBD1 BTG1 BUB1 BUB3 BUD23 BUD31 C11orf24 C11orf68 C12orf43 C1QA C3AR1 C9orf40 CAAP1 CACTIN CAD CADM3 CALU CAMK1 CAMK1D CAMK2A CAMK4 CAMP CAMSAP2 CANT1 CAPN11 CAPN2 CAPRIN1 CARD10 CARF CARHSP1 CASC3 CASK CASP1 CASQ1 CASS4 CBR4 CBX6 CCDC102B CCDC121 CCDC134 CCDC177 CCDC57 CCDC68 CCDC86 CCDC88A CCL11 CCL19 CCL21 CCN4 CCN5 CCNA2 CCNB1 CCNB2 CCNC CCND1 CCNE1 CCNE2 CCR5 CCT2 CCT5 CCT6A CD151 CD164 CD247 CD2BP2 CD300A CD320 CD3E CD40 CD52 CD69 CD7 CD81 CD93 CDA CDC123 CDC20 CDC25A CDC25B CDC25C CDC42 CDC6 CDCA3 CDCA4 CDH18 CDH8 CDK1 CDK19 CDK2AP1 CDK3 CDK5 CDK7 CDK9 CDKL2 CDKN2D CDKN3 CDO1 CDON CDS2 CEBPD CEMIP2 CEND1 CENPA CENPB CENPF CENPM CENPN CENPU CEP104 CEP112 CEP131 CEP162 CEP170 CEP295 CEP55 CEP76 CEP85 CES2 CETN2 CFAP20 CFAP69 CGGBP1 CHAC1 CHAF1B CHCHD3 CHEK2 CHERP CHGA CHGB CHIC2 CHKB CHMP1B CHMP4A CHMP7 CHORDC1 CHPT1 CHST11 CHSY1 CIAO3 CILK1 CKAP4 CKAP5 CKS1B CLCN4 CLCN7 CLDN3 CLEC16A CLIC1 CLIC4 CLIP3 CLK4 CLN5 CLN6 CLN8 CLSTN1 CLTA CLTB CLUH CLUL1 CMC2 CMPK1 CMTM6 CNGA1 CNIH1 CNN2 CNNM1 CNNM4 CNOT1 CNOT7 CNPPD1 CNPY2 CNPY3 CNR2 CNTNAP2 COA1 COA3 COCH COG4 COG5 COG7 COIL COL16A1 COL4A2 COL4A6 COL9A1 COMMD4 COPS4 COQ10B COQ2 COQ3 COQ9 CORO1B CORO2A COTL1 COX15 COX17 COX5B COX6B1 COX6C COX8A CPEB3 CPLX2 CPNE1 CPNE3 CPSF1 CPSF6 CRAT CREB1 CREB3L2 CRK CRMP1 CROCC CRTAP CRYBG3 CRYZ CSE1L CSF1 CSF2RB CSGALNACT2 CSK CSNK1A1 CSNK1G1 CSNK2A1 CSNK2B CSRNP3 CSRP1 CSRP2 CST3 CTBP1 CTC1 CTCF CTNNA1 CTNNA2 CTNND1 CTR9 CTTN CUEDC1 CUL2 CUL4B CUL5 CXCL1 CXCL6 CYB561 CYB5A CYBC1 CYC1 CYCS CYLD CYP2E1 CYP7B1 CYTH1 CYTH2 CYTH4 CYTIP DAAM1 DAD1 DAPK1 DAPP1 DBF4 DBN1 DCAF10 DCK DCLK2 DCLRE1B DCLRE1C DCN DCPS DCTD DCTN3 DCXR DDB2 DDX1 DDX25 DDX39A DDX42 DDX56 DECR1 DECR2 DEGS1 DENND1B DENND4C DENND6B DENR DEPP1 DEPTOR DESI1 DHCR24 DHFR DHRS3 DHRS9 DHX15 DHX32 DHX58 DIAPH2 DIDO1 DIMT1 DIPK1A DIPK2B DKC1 DKK1 DKK2 DLG2 DLGAP1 DLGAP4 DLGAP5 DMAC2 DNA2 DNAH17 DNAH6 DNAI4 DNAJA1 DNAJA3 DNAJB5 DNAJB6 DNAJC1 DNAJC10 DNAJC11 DNAJC17 DNAJC8 DNAJC9 DNAL4 DNASE1 DNM1L DNMT1 DNMT3A DNMT3B DNPEP DNPH1 DOCK3 DOCK6 DOK4 DOLK DPF2 DPH2 DPP4 DPP8 DPYSL2 DR1 DSC3 DTX3 DTYMK DUOX2 DUSP10 DUSP11 DUSP14 DUSP5 DVL3 DYNLL1 DYRK1B E2F1 E2F5 EBNA1BP2 EBP ECD ECHS1 ECI2 ECM1 EDEM2 EDF1 EDNRB EED EEF1A1 EEF1AKMT3 EEF1D EEF1E1 EFHD1 EFNA1 EGFL6 EGFL7 EHD1 EHF EIF1 EIF2AK1 EIF2B1 EIF2B3 EIF2D EIF2S2 EIF3A EIF3E EIF3M EIF4A1 EIF4A3 EIF4EBP1 EIF5 EIF5A2 ELAVL1 ELK1 ELMO1 ELOC ELOVL1 ELP1 EMC8 EMC9 EMCN EML3 EMP3 ENDOG ENDOU ENO1 ENO3 ENOSF1 ENY2 EPAS1 EPB41L2 EPHA1 EPHA2 EPHB1 EPHB2 EPM2A EPN3 EPRS1 EPS15L1 ERBB2 ERBB4 ERCC6L ERF ERG28 ERGIC2 ERICH1 ERMAP ERP29 ERP44 ESPL1 ESRRA ESRRG ETNK2 ETS1 EVA1B EVL EVPL EXO1 EXOC2 EXOSC8 EXOSC9 EXT1 EXTL1 EZH2 F12 FAAH FAH FAHD2A FAIM2 FAM117A FAM120A FAM131A FAM13B FAM163A FAM168B FAM216A FAM222B FANCG FANCL FARP1 FASN FAU FBLN2 FBN2 FBXL18 FBXL4 FBXL7 FBXO11 FBXO28 FBXO42 FBXO5 FBXO9 FBXW11 FCER1G FCGR2B FCN3 FDFT1 FEM1B FEN1 FERRY3 FFAR3 FHIP2B FHL2 FIBP FKBP1A FKBP1B FKBP3 FKBP5 FKBP8 FLNC FLOT2 FLT3LG FMO2 FOCAD FOLR3 FOXA1 FOXE1 FOXJ2 FOXJ3 FOXN1 FPR2 FPR3 FRMPD1 FSCN1 FSTL1 FTL FUT1 FYB1 FZD1 FZD2 FZD5 FZD7 G3BP1 G6PC3 G6PD GABBR1 GABRB1 GADD45A GALE GALNT1 GALT GBE1 GBP2 GCK GCLM GDAP2 GDI1 GDI2 GDPD3 GEMIN4 GFOD1 GFPT1 GFPT2 GFRA2 GFUS GGCX GGH GGNBP2 GGPS1 GIMAP6 GINS1 GINS2 GINS3 GJA5 GJB1 GJB3 GLB1 GLOD4 GLRX3 GLRX5 GLT8D2 GLYR1 GMDS GMFG GMNN GMPPA GNA11 GNAO1 GNB5 GNE GNG10 GNG13 GNG7 GNL3 GNL3L GNPDA1 GNRH1 GOLGA5 GOLGA7 GOLM1 GOLT1B GOSR2 GPATCH2L GPATCH3 GPN3 GPNMB GPR132 GPR135 GPR161 GPR183 GPR22 GPR37L1 GPR39 GPR63 GPS1 GPSM2 GRAP GRB7 GRIA4 GRIK4 GRIK5 GRK5 GRSF1 GSDMB GSPT1 GSS GSTA3 GSTM3 GSTM4 GSTO1 GSTP1 GSTZ1 GTF2A2 GTF2H1 GTF2H5 GTF3C3 GTPBP8 GUF1 GULP1 GUSB GZMM H2AC18 H2AJ H2BC11 H2BC12 H2BC21 H2BC5 H3-3B H6PD HACD3 HADHA HAPLN2 HARS2 HAUS4 HAUS5 HBP1 HCK HDAC1 HDAC2 HDAC3 HDAC9 HDC HDGF HDHD5 HEATR1 HEATR3 HEATR6 HEMK2 HERC4 HERPUD1 HGH1 HGS HIC2 HIF3A HIGD2A HIP1R HJURP HK1 HK3 HLA-DPA1 HLA-F HLX HMG20B HMGB1 HMGCR HMGCS1 HMGN1 HMGN4 HNRNPA2B1 HNRNPC HNRNPD HNRNPH3 HNRNPR HOXA11 HOXA2 HOXC13 HOXD10 HOXD9 HPCA HPD HPSE2 HRAS HRH3 HRK HSD17B10 HSD17B4 HSDL2 HSF1 HSP90AB1 HSPA1L HSPA6 HSPA8 HSPB1 HSPBAP1 HSPBP1 HSPD1 HSPE1 HSPG2 HTATIP2 HTATSF1 HUS1 HYAL4 HYOU1 IARS1 IARS2 IBTK ICAM5 ICMT IDH3B IDI1 IFFO1 IFRD1 IFRD2 IFT122 IFT22 IGF1R IGF2BP2 IGF2R IGSF3 IGSF9B IKBKE IKZF1 IKZF2 IKZF3 IL10RB IL13RA2 IL17RB IL18RAP IL1B IL1R2 IL24 ILK IMP3 IMPA1 IMPDH2 INA INTS14 INTS5 INTS6 IPO13 IPO7 IPO9 IQSEC1 IRAK1 IRS1 IRS2 ISCU ISOC1 IST1 ITGA1 ITGA2 ITGA3 ITGA5 ITGA8 ITGAE ITGB1 ITGB5 ITIH3 ITIH5 ITPK1 JADE1 JADE2 JADE3 JAG2 JAM3 JARID2 JHY JMJD6 JPT1 JTB KALRN KANK2 KANSL1L KARS1 KAT7 KATNA1 KATNB1 KBTBD11 KCNAB3 KCNC4 KCND2 KCNH6 KCNIP2 KCNJ3 KCNMA1 KCNMB1 KCNMB2 KCNMB3 KCNN3 KCNN4 KCNV1 KCTD15 KCTD17 KDM5C KDM6A KDM6B KDR KHK KIAA0232 KIAA1549L KIF11 KIF14 KIF17 KIF1C KIF20A KIF21B KIF2C KIF3C KIF4A KIN KLF13 KLHL20 KLHL24 KLHL3 KLRB1 KLRF1 KPNA2 KPTN KRT10 KRT18 KRT32 KRT37 KRT7 KRT9 KTN1 L3MBTL1 LAD1 LAMC1 LARP1 LARS2 LASP1 LBR LCP2 LEPR LEPROTL1 LGALS4 LGMN LHX6 LIF LIG1 LIN37 LIN7A LIPA LMBRD1 LMO3 LNPEP LPCAT1 LPGAT1 LPIN1 LPP LRBA LRP10 LRPAP1 LRRC14 LRRC17 LRRC2 LRRC59 LSM1 LSM14B LSM2 LSM3 LSM4 LSM5 LSM8 LSS LTBP2 LTN1 LUC7L LY6G5C LY86 LYPLA1 LZTFL1 MAD2L1 MAD2L1BP MAGED1 MAGEL2 MAN1A2 MAN2A2 MAN2B1 MAOA MAP1LC3B MAP2 MAP2K2 MAP2K3 MAP2K5 MAP2K7 MAP3K4 MAP6D1 MAP7D3 MAPK6 MAPK7 MAPK8IP1 MAPK8IP2 MAPRE3 MARCKSL1 MARK1 MAST2 MAT2A MATR3 MAU2 MAZ MBOAT2 MBOAT7 MC4R MCCC2 MCF2 MCM2 MCM3 MCM4 MCM5 MCM6 MCM7 MCOLN3 MCRS1 MCTS1 MCUB MDFIC MECP2 MED1 MED13 MED20 MEF2D MELK MEPCE MEST METAP1 METTL3 METTL9 MFGE8 MFN2 MFNG MFSD6 MGAT2 MGAT3 MGMT MGRN1 MGST2 MICAL3 MICALL2 MID1IP1 MID2 MIF MILR1 MKI67 MKNK1 MKNK2 MKRN2 MLEC MLF1 MLH1 MLX MMACHC MMP24 MMRN2 MN1 MNAT1 MNDA MOAP1 MOB1A MPRIP MPV17 MR1 MRM3 MRNIP MRPL12 MRPL17 MRPL18 MRPL20 MRPL23 MRPL24 MRPL28 MRPL3 MRPL33 MRPL34 MRPL39 MRPL40 MRPL42 MRPL46 MRPL58 MRPS12 MRPS15 MRPS16 MRPS2 MRPS30 MRPS33 MRPS7 MRTO4 MS4A2 MSH6 MT1X MT3 MTA1 MTCH1 MTERF1 MTERF4 MTF2 MTHFD1 MTHFD2 MTHFD2L MTMR2 MTMR3 MTMR4 MXD1 MYBL2 MYBPH MYC MYCBP MYCL MYCT1 MYDGF MYF5 MYG1 MYH14 MYL5 MYL9 MYLK MYO1D MYO1E MYO7A MYRF MZB1 MZT2A N4BP2L1 NAA10 NAA15 NAA16 NAAA NAB1 NABP1 NACA NACAD NAPA NASP NAV3 NAXD NCAPD2 NCAPD3 NCAPG NCAPG2 NCBP1 NCBP2 NCK2 NCOA4 NCOR2 NCS1 NDC1 NDC80 NDRG1 NDUFA10 NDUFB1 NDUFB11 NDUFB2 NDUFB3 NDUFB5 NDUFB6 NDUFC1 NDUFS3 NECAB2 NECAP2 NECTIN2 NEDD9 NEIL1 NEIL3 NEK3 NEK7 NELFA NELFB NENF NET1 NEU1 NEU3 NFASC NFATC1 NFATC2IP NFE2L1 NFE2L3 NFKBIA NFKBIL1 NFS1 NHERF2 NHP2 NIBAN1 NIF3L1 NIPA2 NIPSNAP1 NIPSNAP2 NISCH NIT1 NIT2 NKX2-2 NKX3-1 NLE1 NLRX1 NME4 NME7 NMT2 NNMT NNT NOL11 NOL6 NOP16 NOP56 NOSIP NOTCH4 NPC1 NPC2 NPLOC4 NPM1 NPM3 NR0B2 NR1D2 NR2F6 NR5A2 NR6A1 NRBF2 NRDC NRDE2 NREP NRIP1 NRL NRN1 NRP2 NRXN3 NSA2 NSD3 NSMCE4A NTRK3 NUDCD3 NUDT1 NUDT13 NUP188 NUP205 NUP37 NUP42 NUP43 NUP50 NUP62 NUP85 NUP88 NUP98 NUPR1 NVL NXPH3 OAT OGFRL1 OGG1 OIP5 OLA1 OPTN OR10H3 OR12D3 ORC2 OSBPL3 OSBPL9 OSGEPL1 OSGIN2 OSMR OTUD3 OVOL1 OXA1L OXSM OXSR1 P2RY10 P4HA1 PACS2 PADI2 PAFAH1B3 PAFAH2 PAICS PAK1IP1 PAK5 PALLD PAM PAOX PAPOLA PAPSS2 PAQR4 PARK7 PARN PARP1 PARP11 PARP12 PARP2 PARVB PBK PBX2 PBX3 PBXIP1 PCBD1 PCBP3 PCBP4 PCCB PCDH9 PCDHA9 PCGF3 PCIF1 PCLAF PCLO PCM1 PCMT1 PCNA PCNP PCSK2 PCYT1B PCYT2 PDCD10 PDCD11 PDCD1LG2 PDCD5 PDE5A PDE6B PDGFB PDGFRA PDGFRB PDHB PDHX PDIA6 PDK2 PDLIM7 PDPR PDS5A PDS5B PDSS1 PDYN PDZD7 PDZD8 PEA15 PEBP1 PEG10 PELI2 PES1 PEX16 PEX26 PFKL PFN1 PGAM1 PGD PGF PGGHG PGM1 PGM3 PGRMC1 PHB1 PHB2 PHC1 PHF24 PHGDH PHKB PHKG1 PHLPP2 PHTF1 PI4K2A PI4KA PIAS1 PIDD1 PIERCE1 PIEZO1 PIEZO2 PIGC PIGG PIGL PIGN PIK3C2A PIK3C2B PIK3CA PIK3CD PIK3R5 PILRA PIN1 PIP4K2A PIP4K2B PIP5K1A PISD PITPNB PITRM1 PKD1 PKM PKP4 PLA2G15 PLA2G4A PLA2R1 PLAUR PLCB1 PLCH1 PLCL1 PLEKHA2 PLEKHG6 PLEKHH3 PLEKHM1 PLEKHO2 PLIN3 PLK4 PLPBP PLPPR2 PLVAP PLXNB2 PMAIP1 PMF1 PNMA1 PNMA2 PNMA8A PNN PNOC PNP PNPLA4 POFUT1 POGK POLB POLD2 POLD4 POLDIP2 POLE POLE2 POLI POLL POLR1E POLR2C POLR2D POLR2E POLR2I POLR2K POLR2L POLR3D POLR3G POMGNT1 POMP POMT1 POP4 POPDC3 POR PPARA PPAT PPCDC PPIA PPIB PPIE PPIP5K2 PPP1CA PPP1CC PPP1R11 PPP1R12A PPP2R2A PPP2R3C PPP2R5B PPP3CA PPP3CB PQBP1 PRC1 PRDX1 PRDX4 PRELP PRKAA1 PRKAG1 PRKAG2 PRKCD PRKCZ PRKX PRMT2 PRMT5 PRODH PROM1 PRORP PROSER1 PROZ PRPF39 PRPF4 PRPH2 PRPS1 PRPS2 PRR13 PRR7 PRRG2 PRSS16 PRSS23 PRUNE1 PRUNE2 PRX PSKH1 PSMA4 PSMB2 PSMB3 PSMB8 PSMB9 PSMC3IP PSMC4 PSMD4 PSMD5 PSMD8 PSMD9 PSME1 PSME2 PSME3 PSME4 PSMG1 PTAFR PTER PTGDS PTGER2 PTGER4 PTGES3 PTK2 PTK2B PTMA PTPA PTPN1 PTPN12 PTPN18 PTPN2 PTPRH PTPRK PTTG1 PUM3 PURA PUS1 PUS7 PUS7L PWP1 R3HCC1L RAB15 RAB32 RAB33A RAB36 RAB3GAP1 RAB5C RAB5IF RAB8B RABEPK RABGAP1 RABIF RABL3 RAC3 RACGAP1 RAD51 RAD54L RAE1 RALB RALBP1 RALYL RANBP1 RANBP10 RANBP9 RAP1GAP RAP1GAP2 RAP1GDS1 RAPGEF5 RARA RASA1 RASGRP2 RASL10A RASSF8 RBBP4 RBL1 RBM3 RBM34 RBM38 RBM42 RBM6 RBM8A RBMS2 RBP1 RCBTB2 RCC1L RCHY1 RDH11 REC8 RER1 RETREG3 RETSAT REXO2 RFC2 RFC4 RFC5 RFNG RFTN1 RFX2 RFX3 RFXANK RGCC RGP1 RGS10 RHCE RHOF RIC3 RIGI RIN1 RIPK1 RLIG1 RMI1 RNASEH2A RNF115 RNF122 RNF144A RNF2 RNF31 RNF34 RNF41 RNFT1 RNFT2 RNH1 RNMT RNPEP RNPS1 RO60 ROGDI RPA1 RPA3 RPAP2 RPAP3 RPIA RPL12 RPL13A RPL14 RPL15 RPL17 RPL19 RPL22 RPL23A RPL24 RPL26L1 RPL32 RPL35A RPL36 RPL36AL RPL37 RPL37A RPL4 RPL41 RPLP0 RPLP2 RPN1 RPP30 RPP40 RPS12 RPS13 RPS14 RPS15A RPS2 RPS20 RPS23 RPS24 RPS25 RPS27 RPS27A RPS29 RPS3 RPS4Y1 RPS6 RPS6KA1 RPS6KA3 RPS6KA4 RPS6KA6 RPS7 RPS9 RRAGA RRP15 RRP1B RTL8C RTN2 RTRAF RUVBL1 RUVBL2 S100A13 S100A2 S100A3 S100A5 S100A6 S1PR5 SAC3D1 SACM1L SACS SAP18 SCAF8 SCAMP2 SCAMP5 SCAPER SCD SCEL SCG3 SCG5 SCGB1D2 SCMH1 SCML2 SCN4A SCN7A SCN8A SCNN1D SCRG1 SDAD1 SDCBP SDF2 SDHAF1 SDHB SEC11A SEC14L1 SEC16A SEC22A SEC23A SEC31A SEC61A1 SEC61G SELE SELENOT SEMA4G SEMA6B SEMA6D SENP3 SENP7 SEPHS1 SERINC3 SERPINB2 SERPINB6 SERPINE2 SERPINF1 SERTAD2 SERTAD3 SET SEZ6L2 SF3A2 SF3B2 SF3B3 SFPQ SFRP4 SFXN3 SGCB SGCG SGK2 SH2D3A SH3BGRL3 SH3GLB1 SHB SHCBP1 SHFL SHLD2 SHMT2 SHQ1 SIGLEC8 SIGLEC9 SIPA1L3 SIRT4 SIX1 SIX2 SKA1 SKIC8 SKP1 SLC12A6 SLC15A3 SLC16A4 SLC16A5 SLC19A1 SLC1A3 SLC1A5 SLC1A6 SLC25A11 SLC25A15 SLC25A20 SLC25A3 SLC25A32 SLC25A37 SLC25A4 SLC26A2 SLC27A5 SLC29A3 SLC2A4RG SLC2A5 SLC2A6 SLC30A9 SLC35A1 SLC35A2 SLC35B1 SLC35E2B SLC35G2 SLC38A1 SLC38A2 SLC39A1 SLC39A14 SLC39A4 SLC39A6 SLC3A2 SLC48A1 SLC4A4 SLC50A1 SLC52A1 SLC61A1 SLC67A1 SLC6A9 SLC75A1 SLC7A10 SLC7A5 SLC7A7 SLC9A1 SLC9A2 SLCO3A1 SLIRP SLIT3 SLK SMAD2 SMAP1 SMARCA5 SMARCD2 SMARCE1 SMC2 SMC3 SMC4 SMIM8 SMNDC1 SMPDL3B SNAPC1 SNAPC4 SNF8 SNRNP25 SNRNP35 SNRNP40 SNRPA SNRPC SNRPD1 SNRPE SNRPN SNW1 SNX17 SNX5 SNX6 SOAT1 SOCS7 SOD1 SORD SOX12 SOX9 SP140 SP4 SPAG6 SPAG7 SPART SPATA2L SPATA7 SPCS3 SPDEF SPDL1 SPEG SPG21 SPIDR SPOCK3 SPR SPTBN2 SPTBN5 SPTLC2 SQSTM1 SRC SRM SRP54 SRPRA SRR SRRM1 SRSF3 SRSF6 SRSF7 SS18 SSB SSBP3 SSNA1 SSX2IP SSX7 ST13 ST14 ST6GALNAC4 ST8SIA1 ST8SIA3 STARD5 STIM1 STK16 STMN2 STN1 STOML2 STON1 STS STT3A STUB1 STX10 STX6 STXBP1 STYK1 SUCLG2 SUGP1 SUMO3 SUPT16H SUPT6H SUPV3L1 SUSD5 SUV39H1 SV2B SVIL SYN1 SYNDIG1 SYNE2 SYNE3 SYNGR1 SYNPO SYT5 SZT2 TACC3 TAF4B TAF7 TANK TARS1 TAS2R16 TASL TASP1 TBC1D15 TBC1D30 TBC1D4 TBC1D5 TBL2 TBP TBX21 TCAF1 TCEAL4 TCERG1 TCF21 TCF25 TCN2 TCOF1 TDRKH TEAD3 TECR TEFM TENT4A TENT5C TEP1 TERF1 TERF2IP TES TESK1 TESK2 TEX264 TFAP2A TFB1M TFB2M TFCP2 TFDP1 TFF3 TGFBR2 TGFBRAP1 THADA THAP12 THAP7 THBD THBS1 THBS2 THBS3 THOC2 THOC6 THOC7 THRA THUMPD2 THYN1 TIMELESS TIMM13 TIMM17A TIMM23 TIMM44 TIMM8A TIMM9 TIMP1 TIPARP TK2 TKT TLE1 TLR7 TM4SF5 TM7SF2 TM9SF2 TMBIM1 TMCC2 TMCO1 TMED10 TMED3 TMEM106C TMEM109 TMEM134 TMEM140 TMEM158 TMEM168 TMEM222 TMEM242 TMEM33 TMEM35A TMEM40 TMEM50A TMEM80 TMEM97 TMPO TMPRSS3 TMX1 TNF TNFAIP1 TNFAIP2 TNFRSF10B TNFRSF11A TNFRSF14 TNFRSF1A TNFRSF21 TNFRSF25 TNFRSF4 TNFRSF9 TNIK TNIP1 TNNI3 TNNT1 TNS1 TOE1 TOGARAM1 TOMM22 TOMM34 TOMM70 TOP1 TOP2A TOP3B TOP6BL TOX4 TP53 TP53BP2 TPBG TPCN1 TPD52L1 TPI1 TPMT TPP2 TPR TPRKB TPSB2 TPT1 TPX2 TRAM2 TRAPPC10 TRAPPC4 TRAPPC6A TREX2 TRIB3 TRIM22 TRIM28 TRIM31 TRIM33 TRIM46 TRIM68 TRIO TRIP10 TRIP13 TRMT11 TRMT112 TRMT2A TRPC6 TRPM1 TRPM2 TRRAP TSGA10 TSKS TSLIG2 TSPAN1 TSPAN14 TSPAN3 TSPAN32 TSPAN4 TSPAN6 TSPYL1 TTC17 TTC23 TTC38 TTC39A TTC4 TTK TTLL12 TUBA1A TUBA8 TUBB TUBB6 TUBG2 TUFM TUT7 TXLNA TXLNG TXN TXNDC9 TXNL4A TXNRD1 TYMS U2AF1 U2AF2 UAP1 UBA2 UBA3 UBAP2 UBB UBE2A UBE2B UBE2C UBE2D2 UBE2E1 UBE2M UBE2Q1 UBE2S UBE2Z UBE3C UBOX5 UBR2 UBTD1 UBTF UBXN1 UBXN4 UBXN7 UCHL1 UCHL5 UCK2 UEVLD UFM1 UFSP2 UGDH ULK2 UMPS UNC13A UNC50 UNC5B UNG UPF2 UPP1 UQCR10 UQCRFS1 URB1 URB2 UROS USF2 USP1 USP2 USP21 USP22 USP27X USP36 USP39 USP48 USP49 USP5 USP8 UTP11 UTP25 UTRN UXT VAPB VAT1 VAV3 VBP1 VCL VCP VDAC1 VDAC2 VEGFA VGLL4 VHL VIL1 VKORC1 VOPP1 VPS28 VPS35 VPS35L VRK1 VWA8 WAS WASHC3 WASHC4 WBP11 WDR12 WDR33 WDR45B WDR48 WDR76 WDR77 WDR82 WFDC1 WIPF2 WSB2 WT1 WWTR1 XDH XPNPEP3 XPO1 XPO7 XPOT XRCC5 XYLT2 YARS1 YBX1 YIF1A YIPF2 YIPF4 YME1L1 YPEL5 YTHDF2 ZBTB1 ZBTB17 ZBTB38 ZC3H11A ZC3H14 ZC3H15 ZC3H7A ZCCHC4 ZDHHC14 ZDHHC6 ZFP2 ZFP36 ZFP37 ZFR2 ZFYVE21 ZKSCAN8 ZMYM1 ZMYM3 ZNF112 ZNF117 ZNF135 ZNF143 ZNF165 ZNF207 ZNF212 ZNF217 ZNF219 ZNF224 ZNF225 ZNF227 ZNF235 ZNF254 ZNF304 ZNF343 ZNF354A ZNF391 ZNF395 ZNF408 ZNF440 ZNF446 ZNF451 ZNF580 ZNF592 ZNF609 ZNF623 ZNF669 ZNF671 ZNF688 ZNF74 ZNF75D ZNF771 ZNF839 ZNHIT3 ZNRD2 ZPR1 ZSCAN18 ZSCAN5A ZSCAN9 ZWILCH ZZEF1
